Gene lists read by software from the paper's tables and supplementary files (Rummagene). Names were converted to human gene symbols, whatever the organism studied; row order is not kept.

Genes (18): ITGAM ITGA5 ITGA1 ITGAD ITGA7 ITGA11 ITGA8 ITGA4 ITGA10 ITGA9 ITGAV ITGAL ITGA3 ITGAX ITGA6 ITGA2 ITGAE ITGA2B
Column: DataSheet1.docx-2-Gene_name; Table4.DOCX-2-Gene_name
Caption: Click here for additional data file

Paper: PMC9535380
